Paper: PMC13812306
Gene lists read by software from the paper's tables and supplementary files (Rummagene). Names were converted to human gene symbols, whatever the organism studied; row order is not kept.

Column: Table2.xlsx-Excluded_module_genes-gene
Genes (19): BRI3 RBM47 SFT2D1 GSN SOX4 IL13RA1 SPTBN1 UBE2Q1 DNAJC5 DYNC1H1 FAM114A1 CELF1 ITGAV ARF6 ESYT2 KCNK1 PSAP POMGNT1 TPRG1L

Column: Table4.xlsx-Candidate_axes-candidate_ligand; Table4.xlsx-Annotation_audit-ligand
Genes (44): ITGB2 LAMB2 HLA-F SCGB3A2 GAS6 ANXA1 NAMPT PROS1 JAG2 PTN ANGPTL4 HLA-DRB1 HLA-G JAG1 IGF2 TGFB1 CD99 MDK HLA-DMB APP LAMC1 LAMA5 LAMB1 SEMA4C GDF15 C3 COL6A2 SEMA3C HLA-DRA THBS3 COL6A1 HLA-DMA HLA-DQB1 MIF SPP1 LAMC2 LGALS9 COL1A1 ICAM1 ICAM2 LAMB3 HLA-DPB1 HLA-DPA1 FN1

Column: Table4.xlsx-Candidate_axes-receptor_or_complex
Genes (28): TGFBR2 CD74 MARCO NUCLEOLIN PLXND1 AXL CD36 PILRA MERTK CD4 ICAM2 SPN NOTCH2 HAVCR2 LILRB2 CD47 SDC3 PLXNB2 FPR1 SDC2 IGF2R SDC4 C3AR1 PTPRC LRP1 CD44 LILRB1 CD99

Column: Table4.xlsx-Fixed_axes_patient_reassessment-receptor_or_complex
Genes (6): NUCLEOLIN PTPRC LRP1 HAVCR2 CD74 SDC2

Column: Table4.xlsx-NicheNet_all_ligands-ligand
Genes (329): EDN1 A2M CEACAM5 TIMP2 LCN2 VSIG10 TIMP1 AREG SPINT1 LRPAP1 CD44 MPZL3 COL18A1 C1QB CRLF1 NCAM1 CDH1 TNC LIF CXCL14 ANGPTL4 FGF7 PLAT TSPAN33 HLA-DPB1 F11R CHL1 DUSP18 ZG16B IL37 CLU SDK2 DLL4 TSPAN5 VEGFA JAG1 CD14 MMP7 ICAM4 CLEC11A SELPLG MYEOV S100A9 CCL18 CSF1 COL4A4 IFITM1 CFH COL9A3 MMP13 COL2A1 ANXA1 PODXL2 SERPINA1 CEACAM6 CXCL12 EDIL3 SEMA4C APP COL27A1 SEMA3A VCAN SERPINE1 JAG2 S100A4 CCL3L3 LAMB3 FNDC5 C4BPA MFGE8 PSEN1 TGFB2 PDGFA PLAU NRP1 HSPG2 CD320 IGFL2 BMP2 SEMA3B CCL3 PCDHA12 NID1 IL6 WNT7B BMP1 CCL2 LGALS3BP TCN1 COL4A2 CCL4 LRRC4 FAM3D S100A8 BMP5 ULBP2 CXCL8 PDGFC MICA CD59 SAA1 ADAM28 IL1B MMP9 HBEGF SHISA4 LTBP3 COL4A3 SERPINE2 SEMA4F SFTPA2 BMP3 UXS1 ADAM10 LTBP1 PLTP SFTPA1 TFPI NGF ICAM3 C1QA SEMA4A GPC6 NRG1 HLA-DQA1 CSF2 TIMP3 DLK2 COL8A1 SEMA3C SPON2 SERPINA5 CALM3 GRN PDGFB PSAP AGRN PLXNA1 SEMA4D EFNB1 ALCAM COL6A2 IL1RN ANG FGG GGT1 SDC2 CADM1 PTHLH HLA-DMB COL3A1 LFNG TGM2 PAPLN COL1A2 FAM3C LGALS1 LGALS3 CD99 C5 TNFSF12 RECK FGA CLDN2 MMP14 COL6A1 CD7 PTPRM PTN TSLP COL4A1 TGOLN2 GDF11 PTDSS1 RARRES1 FN1 HLA-DQB1 HLA-B POMZP3 EFNB2 ITGB2 NRG2 ADAM9 CLDN1 NTNG1 SERPING1 SCGB3A1 CD55 PAEP ADM VEGFB NTS GPI COL28A1 LAMB2 NPNT BMP4 MPDZ ANOS1 EFNA5 VEGFC LYZ F12 PECAM1 MMP1 GNAS COL5A1 GPC3 BACE2 COL4A5 BMP7 SLPI MDK HLA-DOA CP RPS19 CCL4L2 SELL TGFBI DCN ALOX5AP B2M CNTN1 HLA-DRB5 CALM2 TRAF2 PROC CX3CL1 HSP90B1 COL9A2 CD52 APOE FGB COL17A1 ENG KIAA0319L SCGB3A2 CTSD EPCAM TGFA PGF HLA-C LAMA5 OCLN LIN7C CALM1 TNFSF10 SERPINF1 F8 HEBP1 CD47 TSPAN3 SYT1 INHBA IL7 COPA TCTN1 MICB SEMA4B IL15 SEMA3E LAMC1 EFEMP2 THBS1 ICAM1 CEACAM1 CXCL17 DLL3 IGF2 HLA-F COL7A1 BACE1 ADM2 HLA-DRA ANXA2 MIF WNT4 CAMP CALR LAMC2 ADAM17 ST14 RARRES2 FBLN1 HLA-A PIP HLA-G INHBB ICAM2 LGALS9 CRB3 ADGRE5 AZGP1 ZP3 CTF1 SPP1 COL16A1 NUCB2 PODXL SPARC ANGPTL2 GAS6 LAMA3 CLCF1 TGFB1 LAMB1 CD82 COL21A1 SFTPD BMP8B BGN MUC1 HLA-DQA2 CD9 HLA-DMA RELN IL36RN MFAP2 NAMPT HLA-DRB1 FURIN TYROBP C3 PIGA ADAM15 HMGB1 PROS1 COL1A1 CXADR

Column: Table4.xlsx-Virtual_all_2024_genes-gene
Genes (1988): EIF5 IFT22 SRP9 MMAB KGD4 NAPSA CKB MARCHF6 PDZD11 SNRPD2 PSMD11 ARF5 CP MPHOSPH8 CXCL17 DHCR24 BAZ1A SNX17 ENO1 GCSH KPNA2 ADGRG1 RPS16 RAB1A TIMP1 AP1S1 EAPP SELENOW TXNDC12 TUBA4A SIGIRR RND3 LDHA ST3GAL5 PTGDS DNAJB6 BRD2 RPLP2 AP2S1 CLU CYBA NUDT5 YIF1A MMP7 LARP6 IRAK1 RPS15 ADIRF PPP1R1B CD46 VPS29 MICOS10 NAA38 NMB FBP1 TPM1 SAT1 CD24 MXD4 ITGA3 ADIPOR1 RNF187 NDUFAB1 RANBP1 SURF1 UQCR11 RALY H3-3A HS3ST1 ELOC SLC40A1 NDUFS6 STUB1 H1-10 DYNLT3 CFDP1 CHCHD10 ATP5MC3 HTR2B HLA-DQA1 MRPL36 FKBP1A MVP ANXA7 MT-ND5 XRCC6 LAMP1 HEXB SCOC NDRG1 SPG21 STMN1 GPX1 HMGB2 PLD3 PPP1CB OCIAD1 UBB MORN2 SMC4 IQGAP1 PPDPF DDIT3 MRPL32 NDUFA6 NDUFB1 TPRKB SH3YL1 POR CD177 IFI27 SLC34A2 UGDH CXCL16 SEPTIN7 CD99 APEX1 BLOC1S1 ARHGAP5 SMIM26 VDAC2 HOXB2 SRRM1 TUBB MRPS12 RPL11 ARPC5 FKBP2 QPRT TSEN34 PSMD8 SNRNP25 YY1 SCGB2A1 PPP1R15A MKNK2 NFIB BPIFA1 CCND1 HNRNPDL PSMG3 EIF3L TOMM22 CHURC1 ARL1 DDOST S100A6 SDF2 PGP DNAJC19 MRPS25 POLR2H HSPA9 BCL7B SPSB2 DYNLL1 MBIP LSM8 GADD45B SPCS1 TIMM17B HDLBP ARF4 DDX5 ANKRD37 UBE2D3 CKLF MRPL20 TAPBP PNN CLPTM1L FAM120A SH3BGRL3 TECR PDLIM4 PSMB1 YWHAB MIF RNASEH2C ATP5PD DRAP1 ECI1 SCAND1 CERS2 ALCAM CAV2 MRPS16 PPM1G SLC75A1 BTF3 MRPL24 SCARB2 TMEM106C RPS19 MRPL33 MCL1 RAB34 FKBP8 HNRNPA2B1 PGK1 YPEL3 TAF10 SPTBN1 NPC2 RPS10 ERGIC1 ATP5F1A ACHE CMPK1 NDUFV2 IDS NDUFV1 ADAR DNAJB11 SLC25A6 RPS26 PGAM1 ARL6IP5 SEC61B FAM13A TMEM208 COX4I1 LUC7L3 RPS12 RGS16 GALE METTL26 GIPC1 ERRFI1 BCKDK LSM3 SDC1 CD59 PPIG SRD5A3 H4C3 SMIM22 SRSF11 PPIC GDF15 S100A14 TRMT112 VKORC1 FTL PLAAT3 IGFBP6 CKS2 MRPL21 ATOX1 MARCKS RPL13A ATP5F1D TMEM14C PPP1R11 TPM4 SNRPB TXNL4A RNF114 HLA-C KDELR2 HERPUD1 S100A16 COPZ1 LRPAP1 VDAC3 MRPL11 SIVA1 TCEA1 LRP10 PYCARD CDC42 C11orf58 SLC26A2 TOMM20 DNAJC15 TPRG1L ABHD12 TCIM SLC35B1 DUSP2 ZSWIM7 NDUFAF8 NDUFS7 MRPL18 ISG20 COPE CCT5 IFI16 HNRNPK EIF5A RPS9 BRK1 UBL5 FGG UBE2E3 NAA10 CCT6A PFN2 KLK11 PON2 PKN1 LGALS4 ZNF706 HACD3 PARP1 PDAP1 LGALS3BP SERBP1 SLC38A2 CLDN3 KDELR1 NENF PEG10 HBB CXCL2 KMT2E XBP1 TIMM13 B4GALT1 RPS24 UQCR10 PLTP HLA-DPB1 DMKN GSN CPD GADD45A VAMP5 RBMX UQCC2 TUBB2B SMIM19 TYMP HLA-DRB5 DPY30 ISG15 RHOD LAMTOR4 ATP6V1G1 DMAC1 SRD5A1 PHLDA2 SNRPC ERGIC3 ATP5MF KHDRBS1 TGFBI EMD WASF2 SKP1 HLA-DPA1 MZT2A DCTPP1 EIF4G1 CNIH1 RPS27 LAMTOR1 POLR2G FNIP2 C1orf122 NKX2-1 COA3 EGR1 COXFA4 COMT P4HB PLEKHJ1 H2AZ2 PNISR ROMO1 CORO1B HES4 ERG28 KRT10 RWDD1 RPL5 ARPC1B CNDP2 AIMP1 VSTM2L IFI6 CISD3 PSMA4 ATP6V1F ARF6 RAB25 S100A4 MRPL51 GSPT1 LTAP1 TRIM2 SNF8 IFITM3 FBXO32 NOP53 LSM5 RNF130 NUDT4 MALL CANX SARAF C19orf33 CNIH4 SPAG4 HNRNPU SRPK2 KLF5 IGFBP2 FHL2 SNRPB2 EREG IL37 RPS8 MLEC MUC5B PNKD WFDC3 DUS1L IGFBP5 DDX3X SLC25A3 CYP4B1 EEF1D PMAIP1 HPGD SMAGP SDCBP LGI2 DCTN3 RPL39 MT-ND4 NTHL1 DYNLT1 RPL4 CAPN1 CYCS ARPC5L RAB7A SPINK5 TMEM176A NDUFA11 IDH2 NOL7 MTHFD2 PRKAR1A TSC22D1 AKR1A1 SEPTIN9 SPCS3 YWHAZ PTTG1IP CHLSN RPS23 SRP72 SNRPD3 MRPL13 COA8 CTNNB1 PHC2 RBM17 RPL23 LAMB3 AK2 NCOA7 CST6 SEZ6L2 AGR2 HNRNPF NIPSNAP2 TALDO1 TK1 OGFRL1 RPL3 MICOS13 LSM1 S100A10 BANF1 PSMC6 UBE2H EFHD2 HMOX2 GTF3C6 PSMB2 PLAT KRT8 TSPAN4 TM7SF2 CCT4 DPP7 MBNL1 NDUFA1 PSMA3 BOD1 TEX264 RPA3 PTMA CTSF AHNAK2 MYL12B TCEAL8 EBNA1BP2 SLC25A37 REXO2 PTGS2 ITM2C MDH2 AQP5 UBA52 ATP5MC2 RPS18 EMC7 WARS1 ENAH ATP11A BEX2 RPS6 SFPQ FAAP20 CCNB1 ARL6IP1 NDUFB11 YBX1 RPN1 TCEAL9 TRIB1 CCT8 PGM2L1 RAB5C EIF4G2 SPINT2 TAF9 PRXL2A SELENOS MT-CO1 TRIB3 SDC4 TACC2 GCHFR MPC2 CAMK2B IFT25 PPIA FAM120AOS JTB MRPS15 FN1 SOX4 LSM10 RPL22 MRPS21 TARS1 RSF1 TMED4 EGLN3 MTPN GSTZ1 COX7A2L NTS MKRN1 BCL7C PHACTR4 ADRM1 WDR45B WFDC2 SELENOF HINT2 TMEM45B ARSD MRPL14 EIF3D ATP5PO CXCL1 UBC FIS1 CLDN7 EML4 MIMS2 CCNI HLA-A RPL17 RPS2 MGLL CCDC167 TMEM205 ANXA2 ZFP36L2 TMEM258 VBP1 HMGN2 FAM3B PRDX3 NDUFAF3 OLA1 ATP5PB ARMC10 ANAPC11 TMEM230 PYURF F11R CHCHD5 PSAP EIF4A2 HECTD1 RPL12 KIF9 C14orf119 RAD23A COX7C CCL20 GCLC TMEM256 PAIP2 PDIA4 TCP1 PDCD6 SLC25A4 TPM3 NFIC HDGF ACTN4 CLDN10 CELF1 MRPL23 NDUFA2 DDIT4 DNAJC1 TUFM NBDY TMEM14A MGST1 FTH1 STRN3 SH3GLB1 LRRFIP1 DEFB1 CAPG MT2A AHSA1 LMAN1 MAPK13 SLC3A2 FAM162A SUMF2 UQCC3 DNTTIP1 TMUB1 PTS CRABP2 AKAP9 MALSU1 FOS PARM1 PSMA1 TSR3 ENSA LRRC59 ANGPTL4 ATP6V0B PIGR EIF3M IGFBP4 SLC39A4 EMC6 HLA-B IER3 TXN2 IRF2BP2 GFPT1 CA12 POLR2J CADM1 CDKN2A CD151 ATP5PF SAA2 DSTN SSR2 UQCRH BNIP3L RAB10 RAB4A C16orf89 ARHGDIA CTSL G0S2 CDKN3 NAXE LARP1 OAZ1 STOML2 ANP32B MAGED1 PFDN4 DGCR6L RPL10A MTCH1 PYCR1 CEBPD NDUFAF2 SQSTM1 PABPC1 MTUS1 OSTC NET1 RPS5 PMF1 CNBP S100A11 KCNK1 H1-2 CLTB NDUFS4 GHITM HNRNPC RAB11A CLPP RPL37A STRAP COMMD7 POLR2L EBP FUS TMEM50B ZNHIT1 ARPC1A SRP54 ISCU AZGP1 DTYMK PSMB3 COX5B TPI1 ITGAV MORF4L2 PPP1R14B SERF2 RPLP0 NHERF2 SDF4 PSMC5 DNAJC12 SELENOH CKS1B UBE2I STARD10 BAG1 SURF2 YWHAG STING1 GTF2H5 RGCC FAM177A1 ELF3 TIMM9 PSMD2 HDDC2 MCRIP2 ATP6V1D HPCAL1 POMGNT1 EIF3G OXA1L PSMB9 HAGH MGST2 NME4 IER5 RPS25 TMEM183A ST14 GADD45G CDC26 CSNK1A1 CUTA CRYM BST2 ERLEC1 TMBIM4 BEX1 ORMDL2 UGP2 RPL7A NANS SSNA1 MRPS26 AURKAIP1 SRRM2 C3 SKAP2 NSA2 IMPA2 NUDT8 POLR3GL TCEA2 ENY2 CEACAM5 CTDNEP1 IRF1 PSMB8 TIMM8B ARL5A CHMP4A CCM2 TXNIP ABRACL EPHX1 GAPDH DGUOK MORF4L1 MGAT4B C4BPA EIF4A1 SFTPA1 TLE5 ACTG1 NPM1 PTP4A1 MAGED2 KRTCAP3 TMEM125 PSMD4 NDUFB10 MEAF6 OST4 EIF3F PRR13 HNRNPH1 FAU PSMB4 ZBED11 RBM8A ANXA11 LGALS3 SCGB3A1 SMDT1 CIAO2B PNRC1 RBM47 IL13RA1 HSPB1 GRINA KIF5B SCD CNN3 DSG2 KRT20 RHOBTB3 SEC62 PHGDH TCEA3 IFRD1 NINJ1 MAP2K2 RPL10 SUPT4H1 MCTS1 COPS6 SNRPE ADM SUB1 SFTA3 FAM20A PSMA2 HMGB3 PON3 RPL34 PLP2 LSR CTSC PTP4A2 HNRNPD SERP1 MAP3K13 COPS9 LPCAT1 MT-CO3 AGR3 FXYD3 DDX21 NUPR1 MT-ND4L EIF5B APOD RALA KLF6 FLOT1 TRPM4 RBM39 NAP1L1 EIF4H NDUFB6 MRPS18C TTC3 PFDN2 NUCKS1 FKBP11 PTPRF DERL1 PKM PLCG2 CBR1 MT-ND2 COMMD6 GPAA1 BRI3 TMEM176B SERINC2 PHB1 POMP CAST TCEAL4 COMTD1 RPS28 C19orf53 TM9SF3 SSBP1 GPC3 ATP6V0E1 NR2F6 SET S100A13 PCBP2 OTOS TFF3 RTF1 CRB3 SLC44A4 PCSK1N RPL35 METRN COX17 CYC1 RBM25 DUSP4 MRPL41 ALDH2 NEU1 SFN PTN TMEM147 TPT1 AQP3 ADAM15 SHARPIN DAP3 CDK4 ALDOA CRIP1 HINT1 VDAC1 LLGL2 SLPI ITGB1BP1 TBCA SSR1 LDHB ATP5MG PTMS RPL21 TMEM141 PDCD5 ATP5MK RPS20 CIRBP GNAS TUBA1B DYNC2I2 SEC61A1 MRPL57 EIF3E HSPA5 TRIR UBXN1 TIMCC PSMD3 CDIPT CAPZA2 TKT RPL36 RABAC1 RPN2 RSL1D1 FBL FCGRT YIPF2 KRT19 DAZAP2 MAF1 CAPS MFF MYDGF RPL18 CLIC1 FDFT1 UQCRFS1 KTN1 CEACAM6 ATF4 NDUFB4 CTSZ DHRSX STMP1 PAFAH1B3 APOE NMU HLA-DRB1 PGRMC1 CCT2 VOPP1 CXCL14 CHPF SHROOM3 UFC1 RNF181 NHP2 SRP14 BNIP3 SRSF9 MRPL4 HSPE1 IAH1 LYPLA1 TMEM167A RARRES1 C6orf62 TRAPPC3 GOLPH3 NDUFB7 HNRNPAB DAD1 GNB2 GTF2A2 NDUFB8 TMEM243 EI24 SRSF5 LYZ ANXA3 NUPR2 TXN TOP2A CAMTA1 SELENBP1 PSMA6 TP53I3 AKR7A2 EZR GPSM3 EIF3A HLA-DMA CLTA CKAP4 MKKS NDUFA5 TAX1BP1 MRPL40 RPL13 PAPOLA LITAF SYTL1 MRPL12 SPINK1 TGOLN2 COA6 TAF7 HILPDA UPP1 SOD1 VAPA EGFL7 MT1F FLNA TOP1 CD81 KRTCAP2 SMIM14 CLDN4 HIF1A B2M FIBP ATP6AP2 RHBDD2 EIF6 EDF1 SF3B6 GGCT BUD31 NDUFA8 ISCA2 RNF213 DDX17 BEX3 PSMC2 SLC2A4RG RPL28 CCDC85B TMC5 PCP4 DUSP6 YPEL5 RPS21 CAV1 MT-CYB MSLN ARHGDIB AGPAT2 SAT2 GNG5 PDXK PSMA7 RPS4X CHMP3 KRT16 RNH1 BPIFB2 HNRNPA1 QSOX1 APRT CDC42EP3 PGLS CBX3 TMED9 IFT20 MT-ND1 LMO7 SF3B5 BLVRA DAP RPL27 PIP HSPA8 RAB13 GSTP1 RHOA ZDHHC4 MT-CO2 NNMT RPL30 RPL37 JUND HLA-E DNAJA1 HLA-DRA CRLF1 DNPH1 PARK7 SELENOP REX1BD HEBP2 LY6E SNRPF DBI KRT18 PFDN5 MIDN PLOD2 CCDC47 TBC1D17 TATDN1 SSR4 NFU1 UBE2A CHID1 EMC4 SON ATP5IF1 MPC1 ARF1 TIMM10 MRPS23 SCFD1 SRSF3 GABARAPL2 TAGLN SRSF7 NONO SOCS3 GOLM1 HSPA1A MTA1 IL32 CWC15 ADI1 PHLDA3 ARPC2 RGS4 ITGAE CAPNS1 SNRPD1 GID8 PCLAF PSMC3 CTNNA1 MLF2 SRI ID1 NDUFS5 MAP1B RPS27A PTRHD1 COPB2 LSM4 JUP PSMB5 LY6K TMEM14B PRDX2 TAX1BP3 COX6A1 NAMPT APLP2 PLPP2 CALR LGMN ATF3 METTL5 SMCO4 KDM1A NBEAL1 TMED3 ERO1A SCPEP1 CAVIN3 MTDH PCMT1 RPL7 SNCG EEF1A1 PAEP PDIA3 VSIG2 MANF CFL1 KLF4 ECM1 RCN1 PGC MPZL2 NQO1 PSMD14 CAMK2N1 SMIM20 DSP NKX2-8 PEBP1 SCNN1A POLR3K CHMP2A TFPI CALU CPE IDH1 TXNRD1 HOXB9 TFF1 POLDIP2 CMC1 ATP5F1C ITGB1 LSM2 ATG101 NDUFA3 MRPL43 HTATIP2 TMBIM6 KPNB1 NDUFC2 RPL9 NUDCD2 ARL4A MPG MDH1 LPP CCT7 NDUFB2 MZT2B HMGN3 TBCB ID3 SOD2 NFKBIA BCAP31 SFT2D1 CSNK2B BSG TIMP3 RRBP1 RPS14 MACROH2A1 PSENEN SRM PMVK DHRS3 MPLKIP THOC7 RBX1 DNAJB1 GPRC5A NDUFB5 PUF60 MET RBCK1 SUCLG1 COX7A2 RTRAF RSL24D1 FAM89B ZNF428 ATP5ME CSTB TXNDC17 MRPS33 CAP1 PRSS8 HES1 ATP1B1 SVIP PSMB7 APP MRPS34 NELFE GLUL DYNLRB1 NOP10 ECH1 TMEM59 ECHS1 APH1A HNRNPA0 PSMA5 SMIM1 EPCAM TNFRSF12A TAF1D RPL6 TRAF4 B3GNT7 VMP1 PRDX4 TUSC3 NUCB2 SBDS TUBB2A PPP2R3C MRPS7 LSM6 ITGB4 NME3 BOLA3 LAMTOR5 CALM3 ANXA1 AK1 H2BC5 MAL2 SPATS2L GSTO1 MTX1 MGP HSP90AA1 ZDHHC12 TUBA1C PSMD7 ABCC3 RCN2 DDX46 LAMP2 ACTN1 AP2M1 TRIP6 NDUFA12 CTSB CISD1 CITED2 CCNL1 DDR1 CFLAR BEX4 ZFAND5 EEF1B2 GTF2I HLA-G ASRGL1 PFN1 SUMO2 RAC1 WIPI1 AUP1 PRRC2C GDI2 PPP4C EID1 LY6D TPD52 SPCS2 HLA-DQA2 IDH3G BACE2 ATP5F1E CHCHD2 DPM3 SERPINB6 ACTR2 CALM2 COX6C UBE2L3 C12orf57 PDIA6 TMEM248 RPS17 TMEM160 VEGFA DDRGK1 MARCKSL1 RPS13 GADD45GIP1 RPS29 SYAP1 POLR2K S100A9 PRMT2 RTN4 SPP1 LAGE3 RHOB H3-3B PSMC1 RBM3 TMED2 CTSA SCGB3A2 BBLN PLAAT4 PPP1R35 RPL22L1 TMCO1 EMC10 PMEPA1 SLC50A1 AQP1 PPA2 HMGA1 ARL6IP4 OCIAD2 TMSB10 CCDC57 TCN1 TUBB4B YIPF3 AHCYL1 AHNAK UBE2M KRT6A IFITM2 RPL31 HLA-DQB1 ABHD11 KRAS RPL8 JUNB GCNT3 MRPL55 TMEM54 BTG1 CALD1 PRELID3B SHISAL2B UBE2Q1 H2AJ COX14 TXNL1 RAMP1 RAD23B ANAPC16 HIP1 GPR160 BTG3 DDX18 RPS27L RSBN1L NHSL3 AREG TMEM45A SELENOK DHRS7 PTTG1 LIMCH1 CD9 RPL18A COX8A TSPAN13 NDUFB3 MYH9 POLR2E GLRX RPL36AL PAIP1 AKR1C3 EFNA1 EIF3B VPS28 PRDX5 S100A8 ATP1B3 TSTD1 MRPL37 ESYT2 SACK1A NUDT22 CIB1 HMGN1 METTL23 UBALD2 RCC2 DEK RGS10 NDUFS3 COPRS SSU72 AKR1C2 NPDC1 PRPF40A CNPY2 PRELID1 ATP6V0D1 HBA2 EIF4EBP1 UQCRB MAP1LC3A SERPINA1 TFG SSR3 IFNGR2 ANXA5 HOPX CHMP4B WDR1 RPS4Y1 WDR83OS GPX4 FABP5 BAIAP2 TM4SF1 NHERF1 POP7 FDPS SLX9 MDK ILF2 NDUFB9 CISD2 MSN RACK1 BUD23 BAD LAMTOR2 NUBP2 RAN RPL15 HSBP1L1 HES6 ATP5F1B ERP29 DNAJC3 CDA PPP1CA MSMB PCNP ETFB EIF2S1 NDUFS8 FAM3C SERPINF1 EIF1AX BZW1 PSMB6 SAP18 CEBPB WSB1 TSC22D3 PHB2 ASPH HSD17B10 FCGBP SLC25A5 RPS7 ZFP36 CTSH NEDD8 PITHD1 CALM1 GUK1 CDKN1A HSPH1 ATP2A2 POLR2F BIRC5 RPS19BP1 SMS RPL35A C1QBP FUCA1 REEP5 PIN1 PDLIM1 SEC13 CARHSP1 NFKBIZ SNX6 EIF2AK1 UCP2 MPST PTGES3 MAP1LC3B CTSD NECTIN2 ASAH1 SYPL1 HSPA6 ST13 H2AC6 FAM174C TCF25 S100P ANP32E POLR2I PSMD1 ATRAID CD44 ACTR3 MED10 POLR1D CETN2 UFD1 CXCL8 SELENOT DNAJC5 DNAJC21 TMEM50A FUOM JPT1 PFKP RPS11 NUCLEOLIN PCBD1 HM13 CD164 ATP5MC1 SEC61G GMDS IGBP1 LGALS9 TMEM134 CDC37 GPX3 YWHAQ CRIP2 UBE2K SRSF2 MMP24OS TTC39A RAB5IF RPL14 UQCRC1 FGL1 BBX UBXN4 LMAN2 MYL6 UBE2S PIGT RPL26 MMP1 VIM MUC3A NOL3 PET100 COXFA4L3 TNNT1 SFTPC RNASET2 PDZK1IP1 AAMDC PCBP1 MT1X YARS1 TMEM123 SMIM30 FGB PGF PIM3 ZG16B BTG2 SPTSSA KRCC1 EMP3 FAM50A FGA RHEB YBX3 EIF1 MRPL52 JUN ACP1 EIF3H HAX1 BIRC3 RPL32 PHPT1 CYSTM1 ZNF593 DUSP1 HSP90AB1 HIGD2A ASNS CCPG1 CD74 PRSS23 EEF2 SLIRP HNRNPA3 SEC11A SDHA CD47 ARG2 NUDC DUT ATP5MJ FAM3D FXYD5 GNB1 ZFP36L1 COA4 DMBT1 PRDX6 SDHB FAM114A1 SDF2L1 ARPC3 DCXR TESC SAR1A GUSB EIF3K EIF4B EIF3I CLTC ATP1A1 RPSA TMEM219 RBIS COX20 SYNGR2 RDX HMGB1 PFKL TGM2 EMP2 RPL41 RPL19 PSME1 DDAH2 SELENOM POLD2 RPL29 NDUFA13 RPL39L TES SUMO1 HSPA1B ARF3 TMSB4X ACTB CST3 RPS15A ACOT13 SSB MT-ND3 LTBP3 GSTK1 HOOK2 MT1E RPLP1 CSDE1 PRPF6 RER1 PPIB VTI1B H2AZ1 COL1A1 PPCS RAB2A IER2 XRCC5 MGST3 LAPTM4A FKBP3 CACYBP GRN CHCHD1 MRPL27 SFTPA2 CTTN ZCRB1 NME1 SNU13 ANXA4 KIF22 S100A2 IFT57 PLEC NTPCR UBE2D2 TMED10 SPINT1 DDT UROS NUDT21 RNF145 BET1 MEA1 ICAM1 VAMP8 KLK6 CYB5A MUC1 CDK2AP2 TSPAN1 LSM7 SEC11C TOMM7 COX7B RNF7 LMNA BLVRB TSPO FOSB UBE2C ELOB NICOL1 CAPZB ANTKMT RPL38 NACA TMA7 EGFR TPPP3 RASSF7 GFUS DYNC1H1 METTL9 SOD3 BAX IGFBP3 RHOC SDHC UGT2B11 TRAPPC1 TMEM165 SURF4 COX5A SYF2 PRRC2B YWHAH SFTPB PPP1CC HSPD1 DNAJB9 TUBA1A CDH1 POLE4 ZC3H15 AKR1C1 MYC EIF2S2 PPA1 KRT15 ARLN RPL36A CCT3 CD320 RNPS1 MLPH CD55 UQCRQ CD63 PSPH MRPL9 JOSD2 IGF2 TRAPPC2L UBE2V2 COX6B1 PSMC4 MSRB2 KRT5 YWHAE HSBP1 VAMP2 PI3 FABP7 CPNE1 RPL26L1 ST6GALNAC1 PIN4 RPL27A CHMP5 PERP TFPI2 RTN3 MRFAP1 GLRX3 RPL23A TAGLN2 AKR1B1 SNRPG DUSP23 UBE2B AP3S1 BAMBI ATP6AP1 UBE2L6 SAA1 SLC16A3 RPL24 LAPTM4B ACADVL ISOC2 CAPN2 NUDT14 MRPL22 UXT SFTA2 C12orf75 FUNDC2 NBL1 TRA2B BASP1 MTCH2 LGALS1 FOLR1 CREB3L1 KRT17 PA2G4 ERH TRAM1 PSME2 EIF2S3 HP SLC25A39 MRPL54 MT-ATP6 H1-0 MIEN1 TSPAN3 NDUFC1 PLIN2 SERPINB1 KRT7 MRPL34 SUMO3 NDFIP1 RNASE1 RAD21 HSP90B1 LCN2 RPS3 PHLDA1 CMTM8 RASD1 HCFC1R1 MYL12A TACSTD2 CAMLG GTF3A PRDX1 ITM2B MRPS6 CCDC107 ALKBH7 SF3B2 CRELD2 SLC52A2 RPS3A SCP2 TMEM179B SNX3 SFTPD

Column: Table1.xlsx-State_genes-gene
Genes (49): PITHD1 POMGNT1 PRRC2B UBE2Q1 PKN1 DNAJC5 DYNC1H1 DUS1L MCL1 SOX4 SDHA ITGAV SFT2D1 GSN RSF1 MXD4 CTDNEP1 RBM47 BRI3 PTPRF SEPTIN9 PHACTR4 RCC2 PGP DUSP23 SMCO4 TPRG1L GNB1 NHSL3 SRRM2 SPTBN1 FAM114A1 MZT2B MKNK2 ESYT2 UBE2M SHROOM3 HNRNPD KCNK1 ACADVL TSC22D3 IL13RA1 ARF6 PSAP CELF1 PHC2 MGAT4B TLE5 MRPL4

Column: Table5.xlsx-Table_SV_qPCR_primers-gene_symbol
Genes (13): LGALS9 IL6 TNF IL10 APP MRC1 ARG1 MDK RPLP0 IL1B KDM1A GAPDH MIF

Column: Table8.xlsx-F4_raw-marker; Table8.xlsx-F4_statistics-marker
Genes (5): MIF MDK LGALS9 APP KDM1A

Column: Table8.xlsx-S6_raw-endpoint; Table8.xlsx-S6_statistics-endpoint
Genes (6): IL6 MRC1 TNF IL10 IL1B ARG1

Column: Table8.xlsx-S7_WB_inventory-target
Genes (7): LGALS9 CD9 KDM1A MDK APP MIF TSG101
